Paper: PMC9039753
Source: Rummagene, which extracts columns of genes from supplementary tables. Genes are given as human symbols even where the study used another organism, and not in the table's order.

Column: mmc2.xlsx-FC_of_FUS_signature_genes-Unnamed_1
Caption: functions; in bold are GPCR genes selected for further functional studies and FUS. See **Table S1**  Table S1. FUS signature genes and their expression level fold-changes
Genes (116): AGR2 ANKEF1 ANKRD22 ARHGEF37 ASTN1 BANK1 BRINP2 CADPS2 CARD11 CCL4L2 CCR6 CD109 CD163L1 CD1A CD1C CD1E CDC42EP1 CECR2 CFH CLEC10A CLTCL1 CORO1A CREB5 CYP27A1 DACT1 DCANP1 DDIT4L DOCK6 DYSF ENPP2 EPHB3 FANCE FAT1 FBN2 FOS FOSB FOXP2 FUS FZD1 GABRA3 GPR183 H2BC5 HAPLN4 HDX HEBP2 HOXB7 IER3 IGFBP4 IGSF21 IL18 INA ITGB7 IZUMO4 KCNMB4 LRP6 MACROH2A2 MEP1A MFSD2A MFSD6 MMP15 MPEG1 NLRP2 NOD2 NT5DC2 OAS2 OLFML2B P2RY2 P2RY6 PARM1 PARP15 PCDH12 PCDHGA8 PCDHGB4 PCOLCE2 PDE4D PDPN PID1 PKIA PLEKHA5 PLXDC1 PNMA2 PPP1R14C PRSS35 PRUNE2 PSAT1 PTGIR PTGS2 PTPN14 RANBP17 ROBO1 RRAS2 RYR1 S1PR1 SCRN1 SEMA4B SHC3 ST6GALNAC2 STAB1 STK32B SULT1C2 SYT1 TGFB2 THRB TLR7 TMEM169 TMEM45B TNFSF14 TPBG TRIM2 TUBB4A TXK WASF1 WASF3 ZFP37 ZNF354C ZNF618

Column: mmc5.xlsx-Microglia-enriched_genes_in_MIG-Table_S4_Actively_expressed_microglia-enriched_genes_in_primary_human_microglia_and_MIGs_Related_to_Figure_3
Caption: in decreasing order of expression level, followed by non-enriched genes in increasing order. See **Table S4**  Table S4. Actively expressed microglia-enriched genes in primary human microglia and MIGs
Genes (1025): A2M AANAT ABCB4 ABCC4 ABCC6 ABHD15 ABI3 ACP3 ACP5 ACRBP ACSM5 ACTL10 ACY3 ADA2 ADAM28 ADAMTSL4 ADAP2 ADCY7 ADPGK ADPRH ADRB2 AGER AIF1 AIM2 AKNA ALDH3B1 ALOX5 ALOX5AP ALPK1 ANGPTL6 ANKRD22 ANKRD44 ANXA9 AOAH APBB1IP APOBEC3C APOBEC3D APOBEC3F APOBEC3G APOBR APOC1 ARAP1 ARHGAP15 ARHGAP22 ARHGAP24 ARHGAP25 ARHGAP27 ARHGAP30 ARHGAP4 ARHGAP6 ARHGAP9 ARHGDIB ARHGEF1 ARHGEF19 ARHGEF40 ARID3A ARID5A ARL11 ARL5C ARPC1B ARRB2 ARRDC5 ASCL2 ASCL4 ASGR2 ATG16L2 ATP11C ATP2A3 ATP8B3 ATP8B4 AXL B3GNT5 B4GALT1 BATF BATF3 BAZ1A BCL2A1 BCL2L12 BCL3 BHLHE41 BIK BIN2 BLNK BMF BMP2K BNC2 BRCA2 BST2 BTBD19 BTG2 BTK BTN2A2 C11orf21 C12orf75 C16orf54 C19orf38 C1QA C1QB C1QC C1orf162 C2 C3 C3AR1 C5AR1 C5AR2 C9 CABP4 CACNA2D4 CALCR CALHM6 CAPG CAPNS2 CARD11 CARD16 CARD6 CARD8 CARD9 CASP1 CASP10 CASP4 CASP5 CASP8 CASS4 CCDC73 CCDC88B CCL2 CCL20 CCL22 CCL3 CCL3L3 CCL4 CCL4L2 CCL8 CCR1 CCR2 CCR5 CCRL2 CD14 CD163 CD180 CD19 CD1D CD226 CD300A CD300C CD300E CD300LB CD300LF CD302 CD33 CD37 CD4 CD40 CD53 CD58 CD5L CD68 CD69 CD7 CD74 CD80 CD84 CD86 CD93 CDC42BPG CDCP1 CDK2 CDKN1A CDKN2A CEACAM1 CEACAM21 CEACAM4 CEACAM8 CEBPA CEBPB CEBPD CEBPE CEP55 CFB CFD CGAS CH25H CHEK2 CHIT1 CHRNE CIDEB CIITA CIMAP1B CIMIP2B CISH CKLF CLDN23 CLDN7 CLEC12A CLEC17A CLEC2B CLEC2D CLEC5A CLEC7A CLEC9A CLIC1 CMKLR1 CMTM3 CMTM7 CNPY3 COL8A2 COLGALT1 COQ2 CORO1A COTL1 CPA6 CPED1 CPVL CREB3L2 CRISP3 CSF1R CSF2RA CSF2RB CSF3R CSK CSTA CTLA4 CTSC CTSH CTSS CTSZ CX3CR1 CXCL12 CXCL16 CXCR2 CXCR4 CYBA CYBB CYBC1 CYFIP1 CYP19A1 CYP26C1 CYP27C1 CYP2S1 CYSLTR1 CYTH4 CYTIP CYTL1 DAB2 DAPP1 DDB2 DDX43 DDX60L DEF6 DENND1C DENND2D DENND3 DERL3 DHRS9 DISC1 DLEC1 DOCK11 DOCK2 DOCK8 DOK1 DOK2 DOK3 DPEP2 DSC2 DTX2 DTX3L DUOX1 DUOX2 DUSP1 EBI3 EDA2R EFCAB13 EFNA4 EHBP1L1 EIF4EBP1 ELF1 ELF4 ELK3 ELMO3 ENG ENGASE ENPP1 ENPP7 ENTPD1 EPHX3 EPSTI1 ERAP2 ERP27 ESR1 ESRRB EVI2B F2RL1 FAM110A FAM111A FAM149A FAM177B FAM3B FAM78A FBP1 FBXO47 FCAR FCER1G FCGBP FCGR1A FCGR2A FCGR2B FCGR3A FCGR3B FCGRT FCHSD1 FCN1 FERMT3 FES FFAR2 FFAR3 FGD2 FGD3 FGF20 FGL1 FGL2 FGR FHOD1 FLI1 FMNL1 FMNL3 FOLR2 FOS FOSL1 FPR1 FPR2 FPR3 FRRS1 FUOM FXYD5 FYB1 FZD2 GAB3 GABRR2 GAL3ST4 GAPT GBGT1 GBP2 GBP3 GBP5 GCNT2 GCSAM GDPD3 GGTA1 GHRL GIMAP1 GIMAP1-GIMAP5 GIMAP2 GIMAP4 GIMAP5 GIMAP6 GIMAP7 GIMAP8 GIPC3 GMFG GMIP GNA15 GNGT2 GNLY GPC2 GPR132 GPR141 GPR160 GPR183 GPR34 GPR65 GPR82 GPR84 GPSM3 GRAP GRAPL GRHL3 GRN GSDMA GSDMD GSTM2 GYPC H1-5 H1-7 H2AC11 H2AC12 H2AC14 H2AC15 H2AC16 H2AC17 H2AC19 H2AC7 H2BC14 H2BC17 H2BC18 H2BC5 H2BC9 H3C10 H3C11 H3C12 H3C13 H3C14 H4C13 HAAO HAMP HAVCR1 HAVCR2 HCAR2 HCAR3 HCK HCLS1 HCST HFE HHEX HK2 HK3 HLA-B HLA-DMA HLA-DMB HLA-DOA HLA-DPA1 HLA-DPB1 HLA-DQA1 HLA-DQA2 HLA-DQB1 HLA-DQB2 HLA-DRA HLA-DRB1 HLA-DRB5 HLA-E HLA-F HLX HMOX1 HOXB3 HOXC4 HPGDS HPSE HSPA1A HSPA1B HSPA6 ICAM1 IER3 IFI16 IFI30 IFI44 IFNGR1 IGFLR1 IGSF10 IGSF6 IKBIP IKBKB IKBKE IKZF1 IL10 IL10RA IL12RB1 IL13RA1 IL15RA IL16 IL17RA IL18 IL18BP IL18RAP IL1A IL1B IL1R2 IL1RN IL21R IL23A IL27 IL2RG IL3RA IL4I1 IL4R IL6 IL6R ILDR1 INKA1 INPP5D IQGAP2 IRAG2 IRAK3 IRF1 IRF5 IRF7 IRF8 IRGM ITGA5 ITGAL ITGAM ITGAX ITGB2 ITGB3 ITGB7 ITPR2 ITPRIP ITPRIPL2 JAK3 KCNE3 KCNJ5 KCNK13 KCNK6 KCNMB1 KCNN4 KCNQ1 KCTD12 KIFC1 KLHDC7B KLHL33 KLHL6 KYNU LAIR1 LAIR2 LAMP3 LAPTM5 LAT2 LCN2 LCP1 LCP2 LGALS9 LHFPL2 LILRA1 LILRA2 LILRA4 LILRA5 LILRA6 LILRB1 LILRB2 LILRB3 LILRB4 LILRB5 LIPC LIPG LOXL3 LPAR2 LPAR5 LPAR6 LPCAT2 LRCH4 LRG1 LRMDA LRRC25 LRRC69 LRRK1 LSP1 LST1 LTB4R LTBP2 LTBR LTC4S LTF LY75 LY75-CD302 LY86 LY96 LYL1 LYN LYVE1 LYZ MAF MAML3 MAN2B1 MAP3K14 MAP3K8 MAP4K1 MAP7D3 MARCO MCM5 MEFV MEP1A MERTK METTL27 MFNG MFSD6L MICAL1 MICB MILR1 MIS18BP1 MKNK1 MLKL MLXIPL MMP14 MMP2 MMP8 MMP9 MMRN1 MNDA MOB3C MORC1 MPEG1 MRC1 MRC2 MS4A14 MS4A4A MS4A4E MS4A6A MS4A6E MS4A7 MSLN MSR1 MTHFD1L MTHFD2 MX2 MYBPC3 MYBPH MYC MYD88 MYO1A MYO1F MYO1G MYO7A MYO9B MYOF NABP1 NAGA NAIP NAT1 NBEAL2 NCF1 NCF2 NCF4 NCKAP1L NCMAP NFAM1 NFATC1 NFATC2 NFKB2 NFKBID NFKBIZ NIBAN1 NINJ1 NLRC4 NLRC5 NLRP3 NLRP4 NLRP6 NMI NOD1 NOD2 NPL NUAK2 NUP62CL NXF3 OAS1 OAS2 OASL OLFML2B OLFML3 OLR1 OR52K1 OR52K2 OSCAR OSM OTULINL OXER1 P2RX1 P2RX4 P2RY12 P2RY13 P2RY6 P2RY8 PABPC1L PADI1 PALD1 PARP10 PARP12 PARP14 PARP15 PARP4 PARP9 PARVG PATL2 PCDH12 PCED1B PCP2 PDCD1LG2 PDGFB PDPN PEAK3 PFKFB3 PGM5 PIEZO1 PIGR PIK3AP1 PIK3CD PIK3CG PIK3R5 PIK3R6 PILRA PIM1 PLA2G4A PLAC8 PLAU PLAUR PLB1 PLBD1 PLCB2 PLCG2 PLD4 PLEK PLEKHG6 PLK3 PLSCR1 PLVAP PLXDC2 PLXNB2 PMAIP1 PMEL PNP POU2F2 PPP1R13L PPP1R15A PPP1R18 PPP1R3B PRAM1 PRDM1 PRICKLE3 PRKCD PRKCH PRKD3 PRMT2IP PROCR PROX2 PRR15 PRRG4 PSD4 PSTPIP1 PSTPIP2 PTAFR PTCRA PTER PTGER4 PTGIR PTGS1 PTPN18 PTPN6 PTPN7 PTPRC PYCARD PYGL RAB20 RAB32 RAB38 RAB3IL1 RAB42 RAC2 RASAL3 RASGEF1C RASGRP4 RASSF1 RBM47 RCN3 RCSD1 REEP4 RELT RGL3 RGS1 RGS10 RGS16 RGS18 RGS19 RHBDF2 RHOH RIN3 RIPK3 RNASE2 RNASE3 RNASE6 RNASET2 RNF122 RNF135 RNF166 RNF213 RPA4 RPGRIP1 RPS6KA1 RREB1 RUMY1 RUMY2 RUMY4 RUNX1 RUNX2 RUNX3 RYR1 S100A11 S100A12 S100A8 S100A9 S100Z SAG SAMD9 SAMD9L SAMSN1 SAP25 SASH3 SAT1 SBNO2 SCAMP2 SCARF1 SCIMP SCIN SECTM1 SELL SELPLG SERPINA1 SERPINB1 SERPINB9 SERPINE1 SERPINF2 SFMBT2 SH2B3 SH3BP2 SH3TC1 SHISAL2A SHKBP1 SIGLEC10 SIGLEC11 SIGLEC12 SIGLEC14 SIGLEC5 SIGLEC7 SIGLEC8 SIGLEC9 SINHCAF SIPA1 SIRPB2 SIRPD SLA SLAMF8 SLC11A1 SLC12A7 SLC12A9 SLC15A3 SLC16A13 SLC16A3 SLC16A5 SLC17A9 SLC18A1 SLC1A5 SLC23A3 SLC25A19 SLC29A3 SLC2A5 SLC2A9 SLC37A2 SLC43A3 SLC49A3 SLC5A9 SLC7A7 SLC9A9 SLCO2B1 SLFN11 SLFN12 SLFN13 SMAD6 SMAGP SMIM35 SNAI3 SNX20 SOCS1 SOCS6 SOWAHD SP100 SP110 SP140 SP140L SPATA13 SPATC1 SPI1 SPIB SPINT1 SPN SPNS3 SPP1 SPTLC3 SQOR SRGAP2 SRGAP2B SRGAP2C SRGN ST14 ST6GAL1 ST8SIA4 STAB1 STAC3 STAG3 STAT5A STAT6 STEAP3 STING1 STK10 STK32B STX11 STXBP2 SUCNR1 SULT1C2 SUSD3 SYK SYNGR2 SYT6 SYTL3 TAGAP TAL1 TASL TBC1D10C TBX19 TBXAS1 TCIRG1 TENT5A TEP1 TFEC TGFB1 TGFBI TGFBR1 TGFBR2 TGIF2 THEMIS2 TIFAB TIMD4 TIPE2 TLE3 TLR1 TLR10 TLR2 TLR3 TLR5 TLR6 TLR7 TLR8 TMC6 TMC8 TMCO4 TMEM102 TMEM106A TMEM119 TMEM150B TMEM154 TMEM156 TMEM176A TMEM176B TMEM236 TMEM255B TMEM273 TMEM37 TMEM51 TMEM52B TMEM71 TMEM86A TMIGD2 TNF TNFAIP2 TNFAIP3 TNFAIP8 TNFRSF10A TNFRSF10B TNFRSF10C TNFRSF10D TNFRSF12A TNFRSF13C TNFRSF1A TNFRSF1B TNFRSF8 TNFSF14 TNFSF8 TNNI2 TOR4A TP53I11 TP53I13 TRABD TRAF3IP3 TREM1 TREM2 TREML1 TREML2 TREML4 TRIB1 TRIM21 TRIM22 TRIM34 TRIM38 TRIM5 TRIM50 TRIM6 TRIM6-TRIM34 TRPV2 TRPV4 TSGA10IP TSPAN32 TTC7A TYMP TYROBP UBA7 UCP2 UNC13D UNC93B1 UPK3A USP6 VAMP8 VASH1 VASP VAV1 VENTX VNN1 VNN2 VSIG4 VSIR WAS WNT5A XAF1 XIRP1 ZBP1 ZC3H12A ZC3H12D ZDHHC19 ZFHX3 ZFP36 ZFP36L1 ZFP36L2 ZMYND15 ZNF217 ZNF467 ZNF469 ZNF710 ZNF816-ZNF321P ZNF878 ZNF90

Column: mmc5.xlsx-Microglia-enriched_genes_in_MIG-Unnamed_1
Genes (998): A2M AANAT ABCB4 ABCC4 ABCC6 ABHD15 ABI3 ACP3 ACP5 ACRBP ACSM5 ACTL10 ACY3 ADA2 ADAM28 ADAMTSL4 ADAP2 ADCY7 ADPGK ADPRH ADRB2 AGER AIF1 AIM2 AKNA ALDH3B1 ALOX5 ALOX5AP ALPK1 ANGPTL6 ANKRD22 ANKRD44 ANXA9 AOAH APBB1IP APOBEC3C APOBEC3D APOBEC3F APOBEC3G APOBR APOC1 ARAP1 ARHGAP15 ARHGAP22 ARHGAP24 ARHGAP25 ARHGAP27 ARHGAP30 ARHGAP4 ARHGAP6 ARHGAP9 ARHGDIB ARHGEF1 ARHGEF19 ARHGEF40 ARID3A ARID5A ARL11 ARL5C ARPC1B ARRB2 ARRDC5 ASCL2 ASCL4 ASGR2 ATG16L2 ATP11C ATP2A3 ATP8B3 ATP8B4 AXL B3GNT5 B4GALT1 BATF BATF3 BAZ1A BCL2A1 BCL2L12 BCL3 BHLHE41 BIK BIN2 BLNK BMF BMP2K BNC2 BRCA2 BST2 BTBD19 BTG2 BTK BTN2A2 C11orf21 C12orf75 C16orf54 C19orf38 C1QA C1QB C1QC C1orf162 C2 C3 C3AR1 C5AR1 C5AR2 C9 CABP4 CACNA2D4 CALCR CALHM6 CAPG CAPNS2 CARD11 CARD16 CARD6 CARD8 CARD9 CASP1 CASP10 CASP4 CASP5 CASP8 CASS4 CCDC88B CCL2 CCL20 CCL3 CCL3L3 CCL4 CCL4L2 CCL8 CCR1 CCR5 CCRL2 CD14 CD163 CD180 CD19 CD1D CD226 CD300A CD300C CD300E CD300LB CD300LF CD302 CD33 CD37 CD4 CD40 CD53 CD58 CD68 CD69 CD7 CD74 CD80 CD84 CD86 CD93 CDCP1 CDK2 CDKN1A CDKN2A CEACAM1 CEACAM21 CEACAM4 CEBPA CEBPB CEBPD CEBPE CEP55 CFB CFD CGAS CH25H CHEK2 CHIT1 CHRNE CIDEB CIITA CIMAP1B CIMIP2B CISH CKLF CLDN23 CLDN7 CLEC17A CLEC2B CLEC2D CLEC5A CLEC7A CLEC9A CLIC1 CMKLR1 CMTM3 CMTM7 CNPY3 COL8A2 COLGALT1 COQ2 CORO1A COTL1 CPA6 CPED1 CPVL CREB3L2 CSF1R CSF2RA CSF2RB CSF3R CSK CSTA CTLA4 CTSC CTSH CTSS CTSZ CX3CR1 CXCL12 CXCL16 CXCR2 CXCR4 CYBA CYBB CYBC1 CYFIP1 CYP26C1 CYP27C1 CYP2S1 CYSLTR1 CYTH4 CYTIP CYTL1 DAB2 DAPP1 DDB2 DDX43 DDX60L DEF6 DENND1C DENND2D DENND3 DERL3 DHRS9 DISC1 DLEC1 DOCK11 DOCK2 DOCK8 DOK1 DOK2 DOK3 DPEP2 DSC2 DTX2 DTX3L DUOX1 DUSP1 EBI3 EDA2R EFCAB13 EFNA4 EHBP1L1 EIF4EBP1 ELF1 ELF4 ELK3 ELMO3 ENG ENGASE ENPP1 ENTPD1 EPHX3 EPSTI1 ERAP2 ERP27 ESRRB EVI2B F2RL1 FAM110A FAM111A FAM149A FAM177B FAM3B FAM78A FBP1 FBXO47 FCAR FCER1G FCGBP FCGR1A FCGR2A FCGR2B FCGR3A FCGR3B FCGRT FCHSD1 FCN1 FERMT3 FES FFAR2 FGD2 FGD3 FGF20 FGL1 FGL2 FGR FHOD1 FLI1 FMNL1 FMNL3 FOLR2 FOS FOSL1 FPR1 FPR2 FPR3 FRRS1 FUOM FXYD5 FYB1 FZD2 GAB3 GABRR2 GAL3ST4 GAPT GBGT1 GBP2 GBP3 GBP5 GCNT2 GDPD3 GGTA1 GHRL GIMAP1 GIMAP1-GIMAP5 GIMAP2 GIMAP4 GIMAP5 GIMAP6 GIMAP7 GIMAP8 GIPC3 GMFG GMIP GNA15 GNGT2 GNLY GPC2 GPR132 GPR141 GPR160 GPR183 GPR34 GPR65 GPR82 GPR84 GPSM3 GRAP GRAPL GRN GSDMD GSTM2 GYPC H1-5 H1-7 H2AC11 H2AC12 H2AC14 H2AC15 H2AC16 H2AC17 H2AC19 H2AC7 H2BC14 H2BC17 H2BC18 H2BC5 H2BC9 H3C10 H3C11 H3C12 H3C13 H3C14 H4C13 HAAO HAMP HAVCR1 HAVCR2 HCAR2 HCAR3 HCK HCLS1 HCST HFE HHEX HK2 HK3 HLA-B HLA-DMA HLA-DMB HLA-DOA HLA-DPA1 HLA-DPB1 HLA-DQA1 HLA-DQA2 HLA-DQB1 HLA-DQB2 HLA-DRA HLA-DRB1 HLA-DRB5 HLA-E HLA-F HLX HMOX1 HOXC4 HPGDS HPSE HSPA1A HSPA1B HSPA6 ICAM1 IER3 IFI16 IFI30 IFI44 IFNGR1 IGFLR1 IGSF10 IGSF6 IKBIP IKBKB IKBKE IKZF1 IL10 IL10RA IL12RB1 IL13RA1 IL15RA IL16 IL17RA IL18 IL18BP IL18RAP IL1A IL1B IL1R2 IL1RN IL21R IL23A IL27 IL2RG IL3RA IL4I1 IL4R IL6 IL6R ILDR1 INKA1 INPP5D IQGAP2 IRAG2 IRAK3 IRF1 IRF5 IRF7 IRF8 IRGM ITGA5 ITGAL ITGAM ITGAX ITGB2 ITGB3 ITGB7 ITPR2 ITPRIP ITPRIPL2 JAK3 KCNE3 KCNJ5 KCNK13 KCNK6 KCNMB1 KCNN4 KCNQ1 KCTD12 KIFC1 KLHDC7B KLHL33 KLHL6 KYNU LAIR1 LAIR2 LAPTM5 LAT2 LCN2 LCP1 LCP2 LGALS9 LHFPL2 LILRA1 LILRA2 LILRA4 LILRA5 LILRA6 LILRB1 LILRB2 LILRB3 LILRB4 LILRB5 LIPC LIPG LOXL3 LPAR2 LPAR5 LPAR6 LPCAT2 LRCH4 LRG1 LRMDA LRRC25 LRRC69 LRRK1 LSP1 LST1 LTB4R LTBP2 LTBR LTC4S LTF LY75 LY75-CD302 LY86 LY96 LYL1 LYN LYVE1 LYZ MAF MAML3 MAN2B1 MAP3K14 MAP3K8 MAP4K1 MAP7D3 MARCO MCM5 MEFV MEP1A MERTK METTL27 MFNG MFSD6L MICAL1 MICB MILR1 MIS18BP1 MKNK1 MLKL MLXIPL MMP14 MMP2 MMP8 MMP9 MMRN1 MNDA MOB3C MORC1 MPEG1 MRC1 MRC2 MS4A14 MS4A4A MS4A4E MS4A6A MS4A6E MS4A7 MSLN MSR1 MTHFD1L MTHFD2 MX2 MYBPC3 MYBPH MYC MYD88 MYO1A MYO1F MYO1G MYO7A MYO9B MYOF NABP1 NAGA NAIP NAT1 NBEAL2 NCF1 NCF2 NCF4 NCKAP1L NCMAP NFAM1 NFATC1 NFATC2 NFKB2 NFKBID NFKBIZ NIBAN1 NINJ1 NLRC4 NLRC5 NLRP3 NLRP4 NLRP6 NMI NOD1 NOD2 NPL NUAK2 NUP62CL OAS1 OAS2 OASL OLFML2B OLFML3 OLR1 OR52K1 OR52K2 OSCAR OSM OTULINL OXER1 P2RX1 P2RX4 P2RY12 P2RY13 P2RY6 P2RY8 PABPC1L PADI1 PALD1 PARP10 PARP12 PARP14 PARP15 PARP4 PARP9 PARVG PATL2 PCDH12 PCED1B PCP2 PDCD1LG2 PDGFB PDPN PEAK3 PFKFB3 PGM5 PIEZO1 PIGR PIK3AP1 PIK3CD PIK3CG PIK3R5 PIK3R6 PILRA PIM1 PLA2G4A PLAC8 PLAU PLAUR PLB1 PLBD1 PLCB2 PLCG2 PLD4 PLEK PLK3 PLSCR1 PLVAP PLXDC2 PLXNB2 PMAIP1 PNP POU2F2 PPP1R13L PPP1R15A PPP1R18 PPP1R3B PRAM1 PRDM1 PRICKLE3 PRKCD PRKCH PRKD3 PRMT2IP PROCR PROX2 PRR15 PRRG4 PSD4 PSTPIP1 PSTPIP2 PTAFR PTCRA PTER PTGER4 PTGIR PTGS1 PTPN18 PTPN6 PTPN7 PTPRC PYCARD PYGL RAB20 RAB32 RAB38 RAB3IL1 RAB42 RAC2 RASAL3 RASGEF1C RASGRP4 RASSF1 RBM47 RCN3 RCSD1 REEP4 RELT RGL3 RGS1 RGS10 RGS16 RGS18 RGS19 RHBDF2 RHOH RIN3 RIPK3 RNASE2 RNASE3 RNASE6 RNASET2 RNF122 RNF135 RNF166 RNF213 RPA4 RPGRIP1 RPS6KA1 RREB1 RUMY1 RUMY2 RUMY4 RUNX1 RUNX2 RUNX3 RYR1 S100A11 S100A12 S100A8 S100A9 S100Z SAMD9 SAMD9L SAMSN1 SAP25 SASH3 SAT1 SBNO2 SCAMP2 SCARF1 SCIMP SCIN SECTM1 SELL SELPLG SERPINA1 SERPINB1 SERPINB9 SERPINE1 SERPINF2 SFMBT2 SH2B3 SH3BP2 SH3TC1 SHISAL2A SHKBP1 SIGLEC10 SIGLEC11 SIGLEC12 SIGLEC14 SIGLEC5 SIGLEC7 SIGLEC8 SIGLEC9 SINHCAF SIPA1 SIRPB2 SIRPD SLA SLAMF8 SLC11A1 SLC12A7 SLC12A9 SLC15A3 SLC16A13 SLC16A3 SLC16A5 SLC17A9 SLC18A1 SLC1A5 SLC25A19 SLC29A3 SLC2A5 SLC2A9 SLC37A2 SLC43A3 SLC49A3 SLC7A7 SLC9A9 SLCO2B1 SLFN11 SLFN12 SLFN13 SMAD6 SMAGP SMIM35 SNAI3 SNX20 SOCS1 SOCS6 SOWAHD SP100 SP110 SP140 SP140L SPATA13 SPATC1 SPI1 SPIB SPINT1 SPN SPNS3 SPP1 SPTLC3 SQOR SRGAP2 SRGAP2B SRGAP2C SRGN ST14 ST6GAL1 ST8SIA4 STAB1 STAC3 STAG3 STAT5A STAT6 STEAP3 STING1 STK10 STK32B STX11 STXBP2 SUCNR1 SUSD3 SYK SYNGR2 SYT6 SYTL3 TAGAP TAL1 TASL TBC1D10C TBX19 TBXAS1 TCIRG1 TENT5A TEP1 TFEC TGFB1 TGFBI TGFBR1 TGFBR2 TGIF2 THEMIS2 TIFAB TIMD4 TIPE2 TLE3 TLR1 TLR10 TLR2 TLR3 TLR5 TLR6 TLR7 TLR8 TMC6 TMC8 TMCO4 TMEM102 TMEM106A TMEM119 TMEM150B TMEM154 TMEM156 TMEM176A TMEM176B TMEM236 TMEM255B TMEM273 TMEM37 TMEM51 TMEM52B TMEM71 TMEM86A TMIGD2 TNF TNFAIP2 TNFAIP3 TNFAIP8 TNFRSF10A TNFRSF10B TNFRSF10C TNFRSF10D TNFRSF12A TNFRSF13C TNFRSF1A TNFRSF1B TNFRSF8 TNFSF14 TNFSF8 TNNI2 TOR4A TP53I11 TP53I13 TRABD TRAF3IP3 TREM1 TREM2 TREML1 TREML4 TRIB1 TRIM21 TRIM22 TRIM34 TRIM38 TRIM5 TRIM6 TRIM6-TRIM34 TRPV2 TRPV4 TSGA10IP TSPAN32 TTC7A TYMP TYROBP UBA7 UCP2 UNC13D UNC93B1 UPK3A USP6 VAMP8 VASH1 VASP VAV1 VENTX VNN1 VNN2 VSIG4 VSIR WAS WNT5A XAF1 XIRP1 ZBP1 ZC3H12A ZC3H12D ZDHHC19 ZFHX3 ZFP36 ZFP36L1 ZFP36L2 ZMYND15 ZNF217 ZNF467 ZNF469 ZNF710 ZNF816-ZNF321P ZNF878 ZNF90

Column: mmc5.xlsx-Microglia-enriched_genes_in_MIG-Unnamed_2
Genes (776): A2M ABCC4 ABHD15 ABI3 ACP3 ACP5 ACSM5 ADA2 ADAM28 ADAMTSL4 ADAP2 ADCY7 ADPGK ADPRH ADRB2 AGER AIF1 AKNA ALDH3B1 ALOX5 ALOX5AP ALPK1 ANKRD44 AOAH APBB1IP APOBEC3C APOBEC3F APOBEC3G APOBR APOC1 ARAP1 ARHGAP15 ARHGAP22 ARHGAP25 ARHGAP27 ARHGAP30 ARHGAP4 ARHGAP6 ARHGAP9 ARHGDIB ARHGEF1 ARHGEF40 ARID3A ARID5A ARL11 ARPC1B ARRB2 ATG16L2 ATP11C ATP2A3 ATP8B4 AXL B3GNT5 B4GALT1 BATF BATF3 BAZ1A BCL2A1 BCL2L12 BCL3 BHLHE41 BIN2 BLNK BMF BMP2K BNC2 BST2 BTBD19 BTG2 BTK BTN2A2 C11orf21 C16orf54 C19orf38 C1QA C1QB C1QC C1orf162 C2 C3 C3AR1 C5AR1 C5AR2 CACNA2D4 CALHM6 CAPG CARD16 CARD6 CARD8 CARD9 CASP1 CASP10 CASP4 CASP5 CASP8 CASS4 CCDC88B CCL2 CCL22 CCL3 CCL4 CCL4L2 CCL8 CCR1 CCR5 CCRL2 CD14 CD163 CD180 CD226 CD300A CD300C CD300E CD300LF CD302 CD33 CD37 CD4 CD40 CD53 CD58 CD68 CD74 CD80 CD84 CD86 CDCP1 CDK2 CDKN1A CDKN2A CEACAM21 CEBPA CEBPB CEBPD CFB CFD CGAS CH25H CHEK2 CHIT1 CHRNE CIITA CISH CKLF CLDN23 CLDN7 CLEC12A CLEC2B CLEC2D CLEC5A CLEC7A CLIC1 CMKLR1 CMTM3 CMTM7 CNPY3 COL8A2 COLGALT1 COQ2 CORO1A COTL1 CPED1 CPVL CREB3L2 CSF1R CSF2RA CSF2RB CSF3R CSK CSTA CTSC CTSH CTSS CTSZ CX3CR1 CXCL16 CXCL9 CXCR4 CYBA CYBB CYBC1 CYFIP1 CYP2S1 CYSLTR1 CYTH4 CYTIP CYTL1 DAB2 DAPP1 DDB2 DDX60L DEF6 DENND1C DENND2D DENND3 DHRS9 DISC1 DOCK11 DOCK2 DOCK8 DOK1 DOK2 DOK3 DPEP2 DSC2 DTX2 DTX3L DUSP1 EBI3 EFCAB13 EFNA4 EHBP1L1 EIF4EBP1 ELF1 ELF4 ELK3 ENG ENGASE ENTPD1 ERAP2 ESR1 EVI2B F2RL1 FAM110A FAM111A FAM177B FAM78A FBP1 FCER1G FCGBP FCGR1A FCGR2A FCGR2B FCGR3A FCGRT FCHSD1 FERMT3 FES FGD2 FGD3 FGL1 FGL2 FGR FHOD1 FLI1 FMNL1 FMNL3 FOLR2 FOS FPR1 FPR3 FRRS1 FUOM FXYD5 FYB1 FZD2 GAB3 GAL3ST4 GBGT1 GBP2 GBP3 GGTA1 GIMAP1 GIMAP1-GIMAP5 GIMAP2 GIMAP4 GIMAP5 GIMAP6 GIMAP8 GIPC3 GMFG GMIP GNA15 GNGT2 GPR132 GPR141 GPR160 GPR183 GPR34 GPR65 GPR82 GPR84 GPSM3 GRAP GRN GSDMD GSTM2 GYPC H2AC19 H2BC5 H3C10 HAAO HAVCR1 HAVCR2 HCK HCLS1 HCST HFE HHEX HK2 HK3 HLA-B HLA-DMA HLA-DMB HLA-DOA HLA-DPA1 HLA-DPB1 HLA-DQA1 HLA-DQA2 HLA-DQB1 HLA-DRA HLA-DRB1 HLA-DRB5 HLA-E HLA-F HLX HMOX1 HPGDS HPSE HSPA1A HSPA1B HSPA6 ICAM1 IER3 IFI16 IFI30 IFI44 IFNGR1 IGFLR1 IGSF6 IKBIP IKBKB IKBKE IKZF1 IL10 IL10RA IL12RB1 IL13RA1 IL16 IL17RA IL18 IL18BP IL1B IL1R2 IL1RN IL21R IL2RG IL3RA IL4I1 IL4R IL6R INKA1 INPP5D IQGAP2 IRAG2 IRAK3 IRF1 IRF5 IRF7 IRF8 ITGA5 ITGAL ITGAM ITGAX ITGB2 ITGB3 ITGB7 ITPR2 ITPRIP ITPRIPL2 JAK3 KCNE3 KCNJ5 KCNK13 KCNK6 KCNN4 KCNQ1 KCTD12 KLHL6 KYNU LAIR1 LAPTM5 LAT2 LCP1 LCP2 LGALS9 LHFPL2 LILRA6 LILRB2 LILRB3 LILRB4 LILRB5 LOXL3 LPAR2 LPAR5 LPAR6 LPCAT2 LRCH4 LRMDA LRRC25 LRRK1 LSP1 LST1 LTB4R LTBP2 LTBR LTC4S LY75 LY86 LY96 LYL1 LYN LYZ MAF MAML3 MAN2B1 MAP3K14 MAP3K8 MAP7D3 MCM5 MERTK MFNG MICAL1 MICB MILR1 MIS18BP1 MKNK1 MLKL MMP14 MMP2 MMP9 MNDA MOB3C MPEG1 MRC1 MRC2 MS4A14 MS4A4A MS4A6A MS4A7 MSR1 MTHFD1L MTHFD2 MX2 MYC MYD88 MYO1F MYO7A MYO9B MYOF NABP1 NAGA NAIP NAT1 NBEAL2 NCF1 NCF2 NCF4 NCKAP1L NFAM1 NFATC1 NFATC2 NFKB2 NFKBID NFKBIZ NIBAN1 NINJ1 NLRC4 NLRP3 NMI NOD1 NPL NUAK2 NXF3 OAS1 OAS2 OLFML2B OLFML3 OLR1 OSCAR OSM OTULINL P2RX1 P2RX4 P2RY12 P2RY13 P2RY6 PABPC1L PALD1 PARP10 PARP12 PARP14 PARP4 PARP9 PARVG PATL2 PCDH12 PCED1B PDCD1LG2 PDGFB PDPN PFKFB3 PIEZO1 PIGR PIK3AP1 PIK3CD PIK3CG PIK3R5 PIK3R6 PILRA PIM1 PLA2G4A PLAU PLAUR PLB1 PLBD1 PLCB2 PLCG2 PLD4 PLEK PLK3 PLSCR1 PLXDC2 PLXNB2 PMAIP1 PNP POU2F2 PPP1R15A PPP1R18 PPP1R3B PRAM1 PRDM1 PRICKLE3 PRKCD PRKD3 PRMT2IP PROCR PRRG4 PSD4 PSTPIP1 PSTPIP2 PTAFR PTCRA PTER PTGER4 PTGIR PTGS1 PTPN18 PTPN6 PTPN7 PTPRC PYCARD PYGL RAB20 RAB32 RAB38 RAB3IL1 RAB42 RAC2 RASAL3 RASGEF1C RASGRP4 RASSF1 RBM47 RCN3 RCSD1 REEP4 RELT RGL3 RGS1 RGS10 RGS16 RGS18 RGS19 RHBDF2 RIN3 RIPK3 RNASE6 RNASET2 RNF122 RNF135 RNF166 RNF213 RPS6KA1 RREB1 RUMY4 RUNX1 RUNX3 S100A11 S100A9 S100Z SAMD9 SAMD9L SAMSN1 SAP25 SASH3 SAT1 SBNO2 SCAMP2 SCARF1 SCIMP SELPLG SERPINA1 SERPINB1 SERPINB9 SERPINE1 SERPINF2 SFMBT2 SH2B3 SH3BP2 SH3TC1 SHKBP1 SIGLEC10 SIGLEC14 SIGLEC7 SIGLEC9 SINHCAF SIPA1 SIRPB2 SLA SLAMF8 SLC11A1 SLC12A7 SLC12A9 SLC15A3 SLC16A13 SLC16A3 SLC16A5 SLC17A9 SLC1A5 SLC25A19 SLC29A3 SLC2A5 SLC2A9 SLC37A2 SLC43A3 SLC49A3 SLC7A7 SLC9A9 SLCO2B1 SLFN11 SLFN12 SLFN13 SMAGP SNAI3 SNX20 SOCS6 SOWAHD SP100 SP110 SP140L SPATA13 SPI1 SPINT1 SPN SPP1 SPTLC3 SQOR SRGAP2 SRGAP2B SRGAP2C SRGN ST14 ST6GAL1 ST8SIA4 STAB1 STAC3 STAG3 STAT5A STAT6 STING1 STK10 STX11 STXBP2 SUCNR1 SULT1C2 SUSD3 SYK SYNGR2 SYT6 SYTL3 TAGAP TAL1 TASL TBC1D10C TBX19 TBXAS1 TCIRG1 TENT5A TEP1 TFEC TGFB1 TGFBI TGFBR1 TGFBR2 TGIF2 THEMIS2 TIMD4 TIPE2 TLE3 TLR1 TLR2 TLR3 TLR5 TLR6 TLR7 TLR8 TMC6 TMC8 TMCO4 TMEM102 TMEM106A TMEM150B TMEM176A TMEM176B TMEM236 TMEM255B TMEM273 TMEM37 TMEM51 TMEM52B TMEM71 TMEM86A TNF TNFAIP2 TNFAIP3 TNFAIP8 TNFRSF10B TNFRSF10C TNFRSF10D TNFRSF12A TNFRSF1A TNFRSF1B TNFSF14 TNNI2 TOR4A TP53I11 TP53I13 TRABD TRAF3IP3 TREM2 TREML1 TRIB1 TRIM21 TRIM22 TRIM34 TRIM38 TRIM5 TRPV2 TSPAN32 TTC7A TYMP TYROBP UBA7 UCP2 UNC13D UNC93B1 VAMP8 VASH1 VASP VAV1 VNN1 VSIG4 VSIR WAS XAF1 ZC3H12A ZFHX3 ZFP36 ZFP36L1 ZFP36L2 ZMYND15 ZNF217 ZNF467 ZNF710 ZNF90

Column: mmc3.xlsx-GO_MSigDB_genes_in_P525L_Hom-Table_S2_GO-_and_MSigDB_Canonical_Pathways-linked_enriched_genes_in_FUS_P525L_Hom_signature_Related_to_Figure_4
Caption: performed using the Benjamini-Hochberg procedure to obtain adjusted p values. See Figure S4A and **Table S2**  Table S2. GO- and MSigDB Canonical Pathways-linked enriched genes in FUS P525L Hom signature
Genes (28): ASTN1 CARD11 CDC42EP1 CORO1A ENPP2 EPHB3 FAT1 FOS FOSB FUS IGSF21 IL18 ITGB7 KCNMB4 LRP6 NOD2 PCDH12 PCDHGA8 PCDHGB4 PLPP3 PTGS2 ROBO1 RYR1 SEMA4B SYT1 TGFB2 TXK WASF3

Column: mmc3.xlsx-GO_MSigDB_genes_in_P525L_Hom-Unnamed_1
Genes (14): CCR6 CORO1A EPHB3 GPR183 IL18 ITGB7 P2RY6 PDE4D PLXDC1 PTGIR PTGS2 ROBO1 S1PR1 TGFB2

Column: mmc3.xlsx-GO_MSigDB_genes_in_P525L_Hom-Unnamed_2
Genes (21): BANK1 CARD11 CCR6 CD1C CORO1A ENPP2 EPHB3 GPR183 IL18 ITGB7 P2RY6 PLPP3 PLXDC1 PTGS2 PTPN14 ROBO1 RRAS2 S1PR1 SEMA4B TGFB2 TNFSF14

Column: mmc3.xlsx-GO_MSigDB_genes_in_P525L_Hom-Unnamed_3
Genes (20): CCR6 CD1A CD1C CD1E FAT1 FOS IGFBP4 IGSF21 IL18 NLRP2 NOD2 PCDH12 PCDHGA8 PCDHGB4 PTGIR PTGS2 ROBO1 STAB1 TGFB2 TLR7

Column: mmc3.xlsx-GO_MSigDB_genes_in_P525L_Hom-Unnamed_4
Genes (24): CCR6 CORO1A ENPP2 EPHB3 FAT1 GPR183 IGSF21 IL18 ITGB7 P2RY6 PCDH12 PCDHGA8 PCDHGB4 PDE4D PLPP3 PLXDC1 PTGS2 PTPN14 ROBO1 RRAS2 S1PR1 SEMA4B TGFB2 TNFSF14

Column: mmc3.xlsx-GO_MSigDB_genes_in_P525L_Hom-Unnamed_6
Genes (7): FOS FZD1 IGFBP4 LRP6 PTGS2 S1PR1 SYT1

Column: mmc3.xlsx-GO_MSigDB_genes_in_P525L_Hom-Unnamed_7
Genes (11): ADGRE1 CCR6 FOS FZD1 IL18 NOD2 P2RY2 P2RY6 PTGIR S1PR1 TLR7

Column: mmc3.xlsx-GO_MSigDB_genes_in_P525L_Hom-Unnamed_8
Genes (10): CCR6 FOS FZD1 LRP6 P2RY2 P2RY6 PTGIR PTGS2 S1PR1 SYT1

Column: mmc3.xlsx-GO_MSigDB_genes_in_P525L_Hom-Unnamed_9
Genes (9): CLEC10A FOS GABRA3 KCNMB4 NOD2 PARM1 PLXDC1 SEMA4B SYT1

Column: mmc3.xlsx-GO_MSigDB_genes_in_P525L_Hom-Unnamed_10
Genes (9): CCR6 CFH CYP27A1 FOS NOD2 PTGS2 SULT1C2 SYT1 TLR7
